Paper: PMC13545353
Gene lists read by software from the paper's tables and supplementary files (Rummagene). Names were converted to human gene symbols, whatever the organism studied; row order is not kept.

Column: v1.xml-Table_4-Found_target_in_gene_array
Genes (10): RANBP2, GOLGA8M, PLCG1, IRGQ, MTAP, NME7, RALGPS1, NISCH, ERP44, RASEF

Column: mmc1.xlsx-up_Targ_RSV_15h_vs_NTarg_RSV_15-Unnamed_6
Genes (198): CGNL1, CTSS, ST3GAL4, DEFB127, GAS2, IFNK, RALGPS2, HFE, SRPX2, RETREG1, FER1L6, GALNT12, PRAMEF12, PCDHB9, WDR74, ZNF154, GTSF1, CCDC88B, RFPL1, TRIM58, POF1B, FUT2, AKNAD1, CELA3B, FXYD3, FAXDC2, MRC1, C1orf146, FYB1, NLRP14, GTF2IRD2, PRUNE2, DSEL, LRP3, PDLIM5, TPPP, PDP2, RALGPS1, ZBP1, MAF, MAGEA11, ICAM4, USP54, SMIM5, PIWIL3, ECM2, TMPRSS4, GNL3L, RGMA, THEM4, ANKRD65, ST8SIA6, IGSF10, LCP1, HAS2, ZFP64, TSPYL5, CALML5, SDC3, BCL11A, PDCD1LG2, FOLR3, ATM, MACC1, CEACAM18, TAAR8, ADGRL4, PRRT4, ZDHHC11B, KCNG3, TRPC4, ZNF585A, SEZ6, MCM9, SPINK5, RAP1GAP, NAAA, FRRS1, MED18, SPRR2A, MT-CO1, SPANXB1, TNFSF11, GRP, GBP6, OLR1, HLF, NCKAP5, ZNF365, CLCA4, CYYR1, PSG8, VILL, RAB7B, SHMT1, LYZL2, EFR3B, NEURL3, LCLAT1, ZXDC, CACNG4, RAB17, GP1BB, CFAP43, FKBP6, GABBR1, EPB41L1, SAMHD1, CRYBG2, RGN, GXYLT2, DENND2C, GAPT, NBPF10, FTCDNL1, NREP, H2AC11, CSRP3, NBPF11, ANKEF1, ZNF432, TLR6, AIM2, IL40, SAPCD1, HAAO, ZNF652, TLK2, DIS3L2, KCNA5, DNAJC12, CBX1, RFPL2, EXOC1L, HIRA, ZNF646, C2CD2, RCAN2, EPN1, ORMDL1, FSIP1, APH1A, PSG2, BDKRB1, TNFRSF14, KRT6B, NEU4, MMP12, CFAP418, RHBDL2, ARHGAP24, LPP, ERCC8, LRRIQ1, SLAMF7, NECTIN4, CFLAR, MATN2, BBOX1, PROM2, THNSL2, WNT10A, QPCTL, TNFSF15, TVP23A, CDKL1, ATP2A3, KLHL3, SLC35F1, PLCXD1, STK17B, RASSF10, ACE2, CAMKV, RBBP9, HTRA3, CLIC2, ANXA9, SPATA6, RFPL3, ZNF347, IQCF5, RRAD, TRMT2B, GLYAT, TMPRSS11E, MYZAP, SLC39A12, B3GALT4, HEATR3, KLHL31, PCARE, TNFAIP6, TINCR, BPNT1, C11orf52, OR13C5, UAP1L1

Column: mmc1.xlsx-down_Targ_RSV_15h_vs_NTarg_RSV-Unnamed_6
Genes (279): SETD5, ALPK3, ANXA11, MMP9, PDE8B, IL27RA, CDX4, SECISBP2L, AMER3, WTIP, DMAC1, WNT2B, GATA4, LENG9, SPRY4, CNTD1, TTK, IL22RA2, ZPLD1, CST11, CDRT15L2, CSPG4, WTAP, GPR179, ZC3H18, AFDN, CCDC66, FLT1, HPGDS, C11orf96, RPS4X, LIMK1, SLC2A14, CENPA, CLCF1, ZFP28, RIMS3, CLCN5, JPH4, EIF1AY, PFDN6, HTR1D, KNL1, TPR, GK, TPTE, DCLK1, P2RY11, TIAM2, YY1AP1, EGR1, COG8, RNF150, APBA2, ZNF32, CNBD2, OTUD4, ADAMTS3, TNFSF14, TCF19, GREB1, CAVIN1, C14orf119, ZDBF2, DPYD, C5, CCNA1, CCDC144A, XKR3, PLXND1, PLCG1, TSLP, SYT12, OFD1, EGR2, TTLL9, CUX1, NFATC1, KCNIP1, DNASE1L3, WNT5B, ZNF217, THRA, NGFR, MMP3, NOX4, SPATA33, IFNA10, ADGRE2, ZNF589, NEK10, THAP2, WNT7B, MRPS25, LDB2, BEST1, CORO1A, PREX2, RPA4, PIK3R5, CEP68, ZFP2, GLI1, SERPING1, WDR33, ANKRD1, EGR3, OR52E8, SEC31B, FTO, DNAI4, SYDE2, APOD, RPS21, SULF1, SERPINB9, DCLRE1B, RAP1GAP, KIF4A, TRIM55, TEX12, NOTCH2NLA, MPO, TBC1D31, EFL1, BEGAIN, TGFB2, PTCHD4, SLC2A3, CHRM5, BMPER, SKA3, HJURP, BTN3A1, ADIPOQ, TRIM15, CADM3, CEACAM5, TMEM139, BICC1, CALCA, SFRP2, ZNF780B, TACR3, CD86, SLC39A14, ZBED4, CD84, DEPDC1, XKR6, SPEN, KLHL23, CKAP2L, SYNE1, MAGEC1, NCAPG, RBIS, NTM, C4orf51, ASIC1, SNCAIP, HMBOX1, SRPX, KCNQ1, STARD9, DPRX, FRY, PRR27, SRGAP3, SLC25A27, BTBD19, FUT4, MIX23, MEX3B, SERPINB4, AVIL, INMT, CDH11, SLC24A4, LYSMD4, SCG5, MAGEB6, PPP6R1, PPP1R1A, ACKR5, SPTLC3, TFEC, ZNF318, JAKMIP2, GPR17, SLAIN2, GHRH, C2orf15, TTC23, KL, PHF12, FOS, STK16, RAX, GPR19, MYLK4, AHRR, PAPPA, VPS18, FAM171B, LMNB1, ADAM12, SLC9A2, SLC51B, C14orf132, CRLF1, MYB, PHF20L1, SORCS1, DGKB, MAGT1, SPDYE2, ANKUB1, PBX2, TAF5L, IRS4, EGFL6, MOB1B, THRB, AKNA, SUSD2, HTR1B, DSCC1, SAXO1, OR11H7, RPRD2, ITGB2, OR5D16, REP15, KRTAP9-9, TAF15, KCNK2, KRT79, TMEM52, RNF227, FN1, POU5F2, IL7, LEF1, C1QTNF7, TIAL1, RAPGEF2, MUCL3, JCAD, RANBP2, GPER1, FOSB, TUBB2A, INTS11, ATXN3L, ASPNAT, NNMT, ZFYVE9, CALB2, TPRG1, ZDHHC8, GPC6, CDR2L, BMP7, CP, IL4R, DCDC2, RNF166, CLDN11, ARHGAP11B, SPOCK3, AFF4, KCNAB3, TRIP12, NIPSNAP3B, CCL8, LRRC2, APP, RAB12

Column: mmc1.xlsx-up_Targ_Ctrl_vs_NTarg_Ctrl-Unnamed_6
Genes (446): FAXC, CFAP300, LAMA2, ATP2B3, ANXA10, HPGD, CYYR1, DDX60, ESM1, BFSP1, SIRT2, NR1D2, TLR2, ZXDC, ADGRF1, C11orf65, CLCA2, BHLHE41, RND1, MANSC4, FRMD4A, CAPN7, ZNF30, ENOX1, CCDC149, VMA22, POTEM, NAAA, AP1B1, CFLAR, MANEA, DCLK1, MPO, PDIA5, SERPINI1, CXCL3, AKR1B15, ABLIM3, SLC10A7, LCN2, TRIM22, AKR1C1, EVA1A, IL1RN, CAMP, FLVCR2, CA12, ADGRF4, C2CD2, ECM1, GIMAP2, CES1, IL20RA, CRYZ, FYB1, STK17B, KCNK2, BSND, KLHL4, SMIM3, UVSSA, KRT13, THAP8, UGT1A6, ETV7, LRRC4, TTC8, CMKLR2, S100A1, TMEM79, ROBO4, DHRS2, SERPINB7, ZNF813, GTSF1, RADX, GUCA1B, PRDM1, ARL6IP5, SOX15, CEBPZOS, SPINK1, SLC44A3, IFIT3, GASK1B, TMEM62, TNFSF15, TENT5B, RALGPS2, KIF20B, KCNMA1, MED18, SPTLC3, EPB41, RASSF10, CSF2, CAPN1, SPRR2B, CLCA4, FAAH, ELMOD3, ENTPD3, DNAH17, TFPI2, GADD45G, RAB2B, COQ8B, SLC15A2, PLIN4, OAS1, PTGES, ZNF347, SYNE2, ARPIN, TYK2, FMO5, CDH15, MMP13, GULP1, LYPD1, MR1, FCHSD2, BHLHA9, SEM1, SPANXB1, TCIM, CXCL14, HAS1, CXADR, HIRA, SLCO1B1, RHBG, PDLIM5, HAUS3, CLCN6, PLPP3, LYPD3, RBBP9, FAS, PHEX, PAPSS2, ACSM1, NEDD4L, TRMT2B, ISL1, HEATR3, KRT6A, GNG2, APLNR, SUN3, ALKBH8, APOBEC3C, ZNF69, PHLPP1, CNTN1, RGN, NBPF10, FAM81A, CALML6, IFI44L, TLL1, PLS1, PTPRN, PIGS, TIPE3, GPX3, KRT16, PRXL2A, TARDBP, SH3TC2, ARHGEF4, NREP, KITLG, PLBD1, FSBP, GOLGA7B, CARD11, CEACAM1, KBTBD8, SLPI, APOBEC3F, ZNF408, CYP39A1, ARL14, TAPBPL, AMH, TLR6, NEU4, KRT75, ELAVL2, TENM4, DNHD1, SEMA4B, CYP3A5, ARSK, APOL3, SLC6A14, RETREG1, SULT2B1, PCDHGC3, SRPX2, GSC2, CDC14B, ATRIP, FABP5, SLC12A3, HACD2, HAUS6, FA2H, TMPRSS11E, CYSLTR1, PDP2, BRMS1L, PLA2G4A, BPNT1, CCDC186, TBC1D8B, MAF, TNFAIP6, FAM184A, HES1, GBP6, INPP4B, CCDC24, EPSTI1, IL1R1, GSTA4, SLAMF7, TBC1D32, ADCK1, TBATA, RAB17, DUOXA1, CEP85L, STEAP1, DIS3, CCND1, KIAA1586, MAMDC2, HDHD3, CLDND2, PEX2, CXCL10, IL1B, ZNF365, CASD1, TMEM154, ATG16L1, POF1B, HS6ST2, FNDC1, HLF, RBM23, EIF4E, NCOA2, ADGRG2, NABP2, LACTBL1, GFOD1, TGM2, HSPA6, NBPF11, IGFBP6, MSANTD4, CNPY3, GALNT7, CDHR1, DDB2, ATXN3, GTF2H3, HDAC9, PCDHB9, SHKBP1, ITPR2, ABCA12, CAPZA1, SPRR2A, BANF2, ADIPOQ, ANKRD53, NAV3, IL4I1, ZDHHC23, TNIK, VNN1, HOXB7, KPNA7, RHBDL2, P2RX5, C9orf72, LARGE2, KLHL13, TMEFF1, CCNE2, GPNMB, CCK, SRGN, LCLAT1, CGNL1, REL, DDX52, TMEM120B, SLC35A1, EML3, H2AC11, HERC5, IFIT1, SPG7, MRGPRX3, SCEL, IFNK, YTHDC1, ANKRD62, ITGB6, DIS3L2, EEF2K, NPL, PHF12, TRPV6, PROM2, PRKACB, ARRDC4, LYRM7, ADISSP, KANK4, DENND2C, CKAP2, EYS, MAML2, SERPINE2, GDA, SLC2A5, MOB3B, ZNF432, NEK2, EFHD1, DIPK1A, IL31RA, TRIM58, DSEL, NEURL3, ERCC6L2, PAFAH2, SPINK4, CLDN5, HTRA3, RAMP2, ZNF652, HFE, SCYL2, IFI44, SLCO1B3, ERCC8, LRRFIP1, SLC1A4, SP140L, RRAD, DCPH1, ASF1A, TVP23A, USP30, NPAS1, HS3ST1, ENKUR, MYL3, ICAM4, EPS8L1, AMN1, SPRR1B, KRT6C, SHISA5, MT-CO1, CYBB, ASB9, SAMD9L, PLCB4, GNL3L, IMPA1, DSG3, SACK1B, FTCD, AKR1B10, TMPRSS15, KRT6B, TGM1, AK7, ZFP14, PNLIPRP3, RHOT1, HRCT1, FRK, PRAMEF12, MRTO4, MSC, PARP3, MYH16, FBXO11, GLS, G6PD, NT5DC2, HCFC2, KYNU, SERPING1, ADGRV1, IGSF22, GREB1, ROGDI, CAPNS2, FGF5, DRC11L, ITGA4, WNT7A, HRK, COXFA4L3, PLVAP, SLC9A9, INSC, ATM, SNX10, PDE4DIP, H2AC16, SOHLH1, SMIM17, IKBKE, AP1S3, IL33R, ZG16, TMEM176A, BDH2, PAG1, CLDN14, SMIM5, DPH6, COQ10B, CFAP418, ROCK1, TNFRSF11B, NFS1, PCSK1, RSAD2, PLSCR5, NRG2, RGS2, KCNE1, PBX1, FSIP1

Column: mmc1.xlsx-down_Targ_Ctrl_vs_NTarg_Ctrl-Unnamed_6
Genes (451): WNT2B, CDRT15L2, ELAVL4, MYH9, PIM1, AVIL, MYO15B, DNAI1, TRIL, SPEN, TMEM45B, MYB, JPH4, SLC13A2, LACRT, CAMKMT, CCL3L3, DYRK1A, ORC2, NRN1L, NAT8, RAB38, TMEM244, PAQR9, MAGT1, AANAT, BECN2, SYT12, DUSP26, AMER3, CATSPERD, APOLD1, ANKRD60, CYP2F1, DPYSL3, VAMP2, KRT27, TMEM121, CYP26A1, CAMK2A, COG8, ICA1L, KLHL40, RBIS, DHDDS, CCNJ, MAPT, CAPN8, RAB12, SECISBP2L, CLSTN2, PPP6R1, CLDN20, RPA4, BCL9, ATP2A1, PERM1, NCAPG, CNN2, F7, TBC1D31, SDHC, FOXI1, TNXB, NLRP14, THBS1, CP, PIK3R5, FKBP6, SLC38A4, DIO3, ATXN3L, C8A, SEC13, NECTIN2, REG4, PRR14L, SPIC, ACKR1, RTL4, PHKA1, SLC51B, GPR37, TAF5L, OR10G3, OR10D3, TENM2, BACH2, RGS9, HLA-DMA, BMP10, ERF, AHR, TMEM65, ACKR5, GAPT, BCL2L10, BRWD1, AXIN2, MROH2A, MMP25, RLBP1, PDLIM2, CDCA5, GABRP, KIR2DS3, TAGLN, SERPINA9, APOL4, FTO, MXD1, CXCL6, ATG9B, KMT2A, COL8A1, KCTD14, OR4A15, PHF12, ZP4, SLCO2A1, SPECC1L, IDS, LASP1, INSL4, ZNF280A, C15orf62, PON1, ZC2HC1C, GRIK2, ABHD11, STC2, MIER1, KRTAP20-3, PPP1R3F, CSRP3, RNF150, OR2T1, WDR33, SGCD, MYO3A, SERINC4, BACH1, KCNE3, THRB, CFAP161, DNAH12, ZDHHC20, LRRC2, KCNS2, PFDN6, LSM14B, KRT79, BRD8, CD40, CASS4, SLC34A2, MAPK15, BEND4, CACYBP, COL23A1, PPP1R1A, ADGRG3, SERPINA10, CIMIP7, EIF1AY, MMD2, RNASE6, TIAL1, OR10J5, HMBOX1, SLC1A7, ARHGAP23, STRIP1, TRHR, OR52E8, CCN2, KCNG3, MOV10, PREX2, CYP26C1, MRC1, SDC3, DLC1, SLC8A1, KCNIP1, PROK1, ZC2HC1B, ESR2, CSH1, ZIM2, SLC4A1, ZNF558, TMEM200C, AFF1, EGR3, FRMD3, CYP4A11, DNAJB7, DCDC2, RCSD1, PRSS56, CYP3A4, IPO7, NKX3-1, ADAMTS8, PROM2, MGAT4C, SLC16A6, ZNF292, CDH24, SPTB, WEE2, TTLL9, CADM3, CTSZ, OPN3, KCND2, TXNRD2, BTN3A1, INSIG1, CKAP2L, CEACAM18, CPAMD8, ID4, LDLRAD4, SIGLEC8, RIIAD1, OGDHL, CST6, IL7, COL19A1, ANKRD1, EZHIP, HTR1D, SLC19A1, MEIOB, LRRIQ1, CFAP74, EFR3B, FBLN5, PRDM5, SGO1, NOS1, IL22RA2, LENG9, ZBTB21, TP53, PABPC1L2A, CA7, THOC7, SULT1C4, GAREM2, ZPLD1, GLB1L2, FOXP4, VPS18, WFDC5, WDR20, MELTF, NRXN1, BTC, CEACAM5, GPR179, INMT, LHFPL6, PTPRK, RAP1GAP, MYADM, INO80D, HTT, NOVA2, SEL1L2, TPM2, NRP2, VSIG8, USP26, PFKFB1, CASP12, DCLK2, PYCR3, C4orf51, FCRLA, REP15, AHRR, GRAPL, TPH2, PLXNA3, WASHC1, RCC1, RIMS3, LCN1, OR2W1, GDF15, EDN2, GOLT1A, INHBB, TAL2, TMEM240, TXNL1, VAX2, SLC39A7, WTAP, OR2M7, FAM229B, BICC1, COL15A1, NDP, NIPSNAP3B, PRKCD, SVEP1, LMNB1, GTF2IRD2, TEX12, TUBB2A, PADI3, BEST2, GRIK3, HABP2, LIMS2, SEPTIN3, BAALC, CCDC178, PBX2, MTPN, H4C5, MED19, SHROOM3, RETSAT, LYZL2, KLHL29, S100A5, MKI67, TMC1, BHLHA15, ENPP2, GABRQ, ALOX5, RTN3, SUN1, RDH8, MYBL2, SERPINA4, SELENOP, BMPER, AZGP1, TGIF2LY, CCDC87, FBXL18, TM6SF2, SLC26A11, UMODL1, FZD10, EML5, LOC112267881, SEZ6L2, PDE4A, THNSL2, MIB2, ZNF320, CCDC66, HAPLN1, CHRDL1, PRR23D1, ANGPTL4, OR13H1, CNMD, PARG, HPGDS, VWA3A, PDE4B, FAM177B, RALA, MBD3L2, RENBP, NR2F6, FGF7, DIO2, RUFY4, CPNE4, EPPIN, PTCH1, AARD, EFL1, DAAM2, SLC39A2, MCTS1, TSPAN18, MAGEB6, MT-ATP8, MAP6, PTCHD4, CFAP57, FN1, MTHFR, NNMT, MGARP, PCDH1, ZIC2, ADH6, DPRX, PPM1L, MCOLN3, RFLNB, SIGLEC15, CCNP, GYG2, EGR2, MIER3, DGKG, AMBRA1, RASGRP4, MC4R, CD86, ARHGAP42, TRIM17, EPPK1, ADAMTS3, AMER1, DIAPH3, GJC2, JAKMIP2, CSAG3, GHRHR, MPZ, PTCH2, AFF4, PLEKHS1, CD74, THBS2, SPATA31C2, PAN3, GREB1L, P2RY11, MAST4, RPRM, CASZ1, LIMS4, MAP2, ROR1, SOX3, IRGQ, E2F7, GRB14, COX11, LIMK1, TMEM140, ACR, OR5T2, LRCH1, GLT1D1, NEFL

Column: mmc4.xlsx-Control_Actual-Predicted_Target_genes
Genes (94): OXGR1, SAYSD1, MCPH1, KIAA0040, USP9X, ARIH2, TTC3, APOBEC1, ZC3H12C, PAFAH2, FBLN1, CAND2, RNF213, FYB1, CYP19A1, PGM5, GFAP, HOXB1, NCR3LG1, IMP4, RCC1, ANKIB1, RHEBL1, INO80E, EXPH5, MAVS, IRGQ, RBMS2, FAT4, TBC1D2B, FMN1, SLC4A8, CD36, FARP1, RPL17, CCDC91, AGAP1, DNM1, PCLO, VKORC1L1, CCDC186, PAAF1, TAF5L, DGKQ, BMPR2, SIRPG, PDE1C, PLOD3, MARCKS, DNAJC9, SULF2, NF2, GARRE1, BCAS1, CACNA1S, ERGIC1, MREG, SEC61A2, SEMA4B, FHIT, PARP8, GOLGA8A, PEAR1, PLEKHB2, NUP98, RYR1, PRMT8, SEC16A, LOX, DHRSX, PCBP3, PPME1, SLC66A2, TPRX1, UBR3, SORCS2, SPON1, BACH2, ZNF804B, TMCC3, DHX30, ZNF7, WASF2, ELFN2, POMGNT2, YWHAZ, FLI1, MTFR1L, PACS2, PRRX2, NCAPH2, TRIM5, DDX42, GHSR

Column: mmc5.xlsx-Basal-Predicted_Target_genes
Genes (79): ELFN2, AKR1B10, LRRC14, TSPAN11, RALGPS1, MYH10, SFXN5, CERKL, AP5M1, DCT, UNC119B, GTF3C5, RNF169, ADCY5, OTUD3, EIF2B1, BET1, RDM1, SYNE1, HHLA2, TLN1, RCC1L, LMNTD1, SSR3, HECTD2, IDO1, DENND5B, NBPF1, ADARB2, TSR1, AAAS, HIRIP3, SLC35A2, GLIS3, CIROZ, ALS2, PDE6A, SHISA6, GUSB, HDIP1, TOR1AIP2, ADI1, NAV3, DSCAM, ATXN1, DECR2, DNAH10, TP53INP1, CPAP, SLC5A2, SAXO1, CAND2, SEC24C, MAPK13, PTPRT, CLEC2D, SND1, HCN1, COL19A1, ZNF33A, PRMT8, CYP19A1, SEC16A, SNX16, NPAP1, NME7, IMPDH1, KIDINS220, CTCFL, XPO5, GABRG2, CTSB, ZNF300, RNFT2, EIF4EBP2, MANF, PRR14L, LIN28A, GATM

Column: mmc5.xlsx-Basal-Unnamed_7
Genes (41): TATDN2, XRRA1, PTHLH, MPZL3, ACO1, KLHDC10, ANKIB1, CYP19A1, ADARB2, ZDHHC4, LRRC4, SMU1, SRR, LRRC37A3, FBXO45, ACBD5, MYORG, ZNF33B, ADCY3, GRIN2A, NAAA, ABCA13, PM20D1, AKR1B15, RAB11FIP5, LHX4, ZNF226, TFPI2, CUBN, MLXIP, CDCA7L, CCDC92, TACR1, LGR6, CDCA4, SLC4A8, INO80E, EIF3CL, CHP2, ZNF506, GOLGA6L9

Column: mmc5.xlsx-Basal-Unnamed_8
Genes (18): MCFD2, KIAA0319L, HHIPL1, ELFN2, EIF3C, ABCA13, LETM1, TRAF2, PRMT8, CAND2, RHBDF2, CACNG7, GOLGA8N, TMEM222, SAXO1, CENPO, GOLGA2, DRC8

Column: mmc5.xlsx-RSV-Predicted_Target_genes
Genes (64): RALGPS1, EIF3C, CYP19A1, LDLRAD3, RASEF, LEPROT, AP5Z1, ZG16, C17orf67, SPATS2, ZNF234, MUC4, AMDHD1, PRMT8, PUM1, ADK, PRELID1, PID1, ALG9, VAX1, IFI27L1, SLURP2, SYVN1, RGPD4, TBCC, TSPAN11, CCZ1, FCSK, IMPDH1, POLR2J3, VEZT, STKLD1, DUSP18, KIDINS220, XPO5, SHISA6, PRPF4, ZNF506, PLEKHB2, RNF217, NLGN4X, C19orf12, ZBTB32, AGAP4, DEPP1, NME7, CMPK2, SATL1, ELFN2, HGSNAT, NISCH, RDM1, MYO5C, TASL, MARK4, OR5B21, EZR, NPAP1, IGF1R, MLXIP, CCDC92, CABLES2, CD93, ZHX3
